Paper: PMC7100381
Source: Rummagene, which extracts columns of genes from supplementary tables. Genes are given as human symbols even where the study used another organism, and not in the table's order.

Column: Data_Sheet_1.xlsx-GABA-Unnamed_4
Caption: GABA-treated and control samples, and 82 differentially expressed genes between baclofen-treated and control samples (**Supplementary File 1**)  Click here for additional data file
Genes (14): AP2S1 ARL3 CARTPT EMP2 GABRA5 GTF2F2 MT-CO2 MYL6 PTGES3 SCRG1 SLC4A4 STON2 SULF1 VIM

Column: Data_Sheet_1.xlsx-Baclofen-Unnamed_4
Caption: GABA-treated and control samples, and 82 differentially expressed genes between baclofen-treated and control samples (**Supplementary File 1**)  Click here for additional data file
Genes (44): ARL3 CASK CDO1 CLCN2 COL6A6 CPLX1 CREM DHDH DNAJB4 DUSP1 DYRK2 FBN1 FTH1 GPR12 GPR75 GTF2IRD2 HEY1 HLF KLF10 KLF7 LIMD2 MAP6 NFKBIE NR0B2 NR1D1 PAPPA PHF2 PIK3R3 PIM1 PIM3 PRG4 PTPRC RNF24 SELL SGK1 SMAD6 SPON2 SQOR TAT TLR2 TMEM171 TNFAIP3 TOP2A TRIB2
